Paper: PMC4659402
Source: Rummagene, which extracts columns of genes from supplementary tables. Genes are given as human symbols even where the study used another organism, and not in the table's order.

Column: v1.xml-Table_1-Gene
Genes (21): ANGPT2 ANGPTL4 CXCR3 CXCR4 GPI L1CAM LOX LOXL2 LOXL4 MMP14 MMP2 MT-CO2 P4HA1 P4HA2 PDGFB PGF PLAUR PLOD2 SLTM SPP1 VEGFA
